Source: Rummagene, which extracts columns of genes from supplementary tables. Genes are given as human symbols even where the study used another organism, and not in the table's order.

Genes (8): HLA-A HLA-B HLA-C HLA-DPA1 HLA-DPB1 HLA-DQA1 HLA-DQB1 HLA-DRB1
Column: v1.xml-Table_1-Locus; v1.xml-Table_6-Locus

Paper: PMC6778037
